Source: Rummagene, which extracts columns of genes from supplementary tables. Genes are given as human symbols even where the study used another organism, and not in the table's order.

Genes (14): TRPC4, PKD2, TRPC3, TRPV1, TRPM3, TRPC5, TRPM4, TRPC6, TRPM7, TRPV2, TRPA1, PKD1, TRPC1, TRPV4
Column: biomolecules-11-01389.nxml--Channel
Caption: TRP channels constitute a superfamily of non-selective cationic channels (**Table 1**)  Biophysical properties of TRP channels in pulmonary arterial vascular cellsTRPA1TRPC1TRPC3TRPC4TRPC5TRPC6TRPM3TRPM4TRPM7TRPP1TRPP2TRPV1TRPV2TRPV4

Paper: PMC8470538
